Paper: PMC9822958
Source: Rummagene, which extracts columns of genes from supplementary tables. Genes are given as human symbols even where the study used another organism, and not in the table's order.

Column: 41598_2023_Article_27590.nxml--Protein
Caption: top 10 proteins with the most significant difference in abundance are presented in Table **2**  The top 10 differentially expressed proteins in left ventricle between SHRs and WKYsLRGUKVHLADGRA3MAN2C1ZFP494SIRPAENDOGHBA-A3SERHL2FMO2
Genes (8): ADGRA3 ENDOG FMO2 LRGUK MAN2C1 SERHL2 SIRPA VHL
